Paper: PMC4317774 (part 2 of 2)
Gene lists read by software from the paper's tables and supplementary files (Rummagene). Names were converted to human gene symbols, whatever the organism studied; row order is not kept.

Column: cas0106-0115-sd2.xlsx-Table_S7-Unnamed_2
Caption: tissue sections from 156 other GIST cases were examined immunohistochemically for independent validation (Suppl. **Table S1**)
Genes (2444): PGAM1, DDX17, TSN, RPLP2, HNRNPC, PALLD, SCAMP4, RAB5C, TNFAIP8, COPA, PPP1R11, SNRPA1, EIF4A1, RPL4, HSPA8, NFIA, ENTPD1, NUDT2, PGM1, NXN, ACADS, RAB6B, UFD1, CSNK2B, STXBP3, ALDOC, RPS4X, MRFAP1, SNF8, HDGFL3, NPM1, WDR1, RARS1, LANCL2, PCBP2, SUPT16H, S100A6, COPZ1, RBPMS, MRPS2, DDX23, TRAPPC2, COPB1, PRKCQ, RPL22, MRPL46, COLGALT1, STX6, RPA2, LSP1, P4HB, PIP4K2A, MARVELD1, COPG1, UQCRFS1, XPO4, SUMF2, MPST, NKIRAS1, UBLCP1, TMED9, ACLY, HDAC6, PRELP, PRKAR2B, CFH, EXOC8, DPP4, GAPDH, NAXD, EWSR1, H2AC8, MTHFD1, EML4, CCT6A, PDLIM3, MYO6, EZR, NDUFA8, VAPB, PSIP1, ACAD9, UBE2L6, KRT18, FN1, SNRPE, SIGMAR1, AZGP1, NDUFS8, PNKD, PSAP, HADHB, DCTPP1, COL1A1, ISLR, NDUFAB1, PGM2, LAMA5, CPPED1, TUBA1A, SNCA, APOC2, FNTA, PARVG, RPE, GTF2B, AKR7A2, ALDOB, HNRNPF, ETFDH, HSPA1A, OXR1, COX5B, GSTM5, GYPC, KBTBD11, CHMP1B, SPRY4, DYNC1H1, STX16, CNPY3, HNRNPM, DYNC1I1, SRRM1, ATP6AP2, NAMPT, VDAC2, REEP5, ACAA2, USP11, HPR, PAFAH1B1, MRPL49, HDDC2, SPARCL1, RNPEP, FTL, ANXA4, CSTF3, HSPE1, IRAK4, PODN, OAT, FH, VPS28, BCL2L13, RPN2, COL4A6, LAMA2, ITGA3, ATP5MK, DAB2IP, BUB3, SF3B2, LRG1, YLPM1, NPR3, STK39, BCAM, SAR1A, EIF4A2, CHORDC1, SCRN2, GIT2, RELCH, PDXDC1, APRT, STIP1, APOL1, ITGAV, EDC4, HIBCH, TPPP3, SMYD4, RPS28, ERH, NDUFA9, UBA2, CS, CHMP4B, TIMM44, APIP, NHERF1, FLOT1, CNP, IAH1, HADH, MRPS22, ECH1, RCN2, ATXN2L, CPSF7, DES, RPS19, BCL2, EIF4A3, LSM7, MRPL40, EIF5A, RPL17, ZYX, DHX38, AGRN, CYP1B1, PPM1A, GNAQ, MAP1A, ENO1, GPX8, EPRS1, FDPS, OPTN, SF3B1, SYCP1, CNTN1, MAP1B, UBE2Q1, LUC7L2, CARD19, STAT1, ATXN2, PSMB5, CAD, NDUFA11, ITGA2, PPP1CB, PIK3AP1, WDR82, RPL30, CA3, PQBP1, ANKH, SPTBN2, ACTN4, RNF14, OGDHL, CBX3, CCAR1, TPM2, SMDT1, CLTC, PTGES3, HSDL2, COPS3, AK3, IFITM3, EIF3B, TUBGCP2, PSMC5, TMEM43, BLOC1S2, CALD1, CFB, SCRN1, INSR, LPCAT2, TPBG, LONP1, CARD11, USP47, HNMT, ARPC5, JAK1, CARS2, PPP6C, KARS1, ALDH4A1, AGFG2, TRIM55, F13A1, SYNM, PLEK, AAMDC, HSPB7, ARFGEF3, RIGI, SDCBP, LRPPRC, AP2A1, OLA1, RPLP1, DDRGK1, RO60, MLEC, DARS1, SAP18, ENDOD1, PPP1R12A, SAA4, TIMM13, ACTR2, SPTA1, PLCG1, UGP2, PSMD4, FLII, PMVK, CENPF, CD34, NSFL1C, MOB4, PCBD1, RAB1A, GAK, NPEPL1, NDUFB9, RBM12B, PAFAH1B3, JCHAIN, RPL18, COX6A1, THTPA, QSOX1, CORO7, EIF1B, SERPINA3, TNPO3, PPP1R12C, AHNAK, TMX3, LIMA1, PCCA, POGLUT3, UBE4A, GDI2, SF3B3, MFAP4, IQGAP2, RBMX, AAK1, WAPL, RAB1B, HSP90B1, APOOL, BLVRB, INPP1, FBP1, BTF3L4, PIN1, ANXA7, TBL1XR1, GNAI2, STOM, SARNP, ERP29, PRMT1, GSS, HCLS1, LASP1, RPL6, LARP1, ECPAS, CALR, MYH13, BAX, EPS15L1, FDXR, PTGIS, ADRM1, LZTFL1, COX6B1, DPYSL3, PON2, FUBP1, PGLYRP2, ATG3, CA1, RPS26, RAVER1, RDX, KPNA5, SDC2, MCCC2, SNX12, C11orf58, ZFYVE16, CAPRIN1, ACTN1, JMJD7, VAMP2, SFRP1, PXDC1, UCHL1, RPRD1B, MRPL12, CDV3, BCKDHB, FERMT2, USP9X, SRC, EXOG, RPS15, EMC4, TNN, ALAD, RAD23A, GUK1, ANKFY1, CSNK2A2, GANAB, ITGA1, CTNND1, BAD, ZC3HAV1L, DNAJA3, PLS3, COMTD1, RPL31, OSTF1, TP53BP1, NFASC, SSBP1, CD63, PLEC, WASF1, ASAH1, DCHS1, LEMD2, SRM, NAPRT, GCLC, GSDME, PITPNA, VWF, TWF1, ARF6, MRPS23, PMPCB, S100A13, PRKAG1, LAMTOR1, MAPRE3, CYB5A, SEC13, RPS23, TNC, AP1G1, HM13, SND1, DOCK10, GSTT2, ALYREF, NUCLEOLIN, EIF4H, HARS2, PEPD, FN3K, SMARCE1, RAB34, NDUFS2, NUDT21, HSPBAP1, PCCB, SYNE1, DHX15, UQCRB, SSC5D, SURF1, TPT1, SCARB2, AKR7A3, BOLA2, ATP5MC1, HMGN5, RDH14, CLPB, KRT2, ACADSB, RAB4B, NDRG2, TCEA1, ESD, ELP1, ACAT2, MX1, P4HA1, PTBP1, DOP1B, VPS37B, TPRKB, HNRNPH2, COL14A1, PDHX, LBR, PC, CTNNA3, ERAP2, PFDN4, NDUFS3, ACO2, EIF4G1, ALDH9A1, HMOX1, CBX1, MTCH2, ARCN1, BORCS5, SH3BGRL, MAT2B, PA2G4, C17orf75, RAP1A, FGB, SEC22B, ARL1, ARF5, HNRNPD, CD163, SRP9, PTMA, RPS25, HNRNPDL, CBX5, ANKS1A, SPR, MXRA7, LANCL1, CDC42BPB, NUP35, OSBP, UBQLN2, CNN3, ACOT13, EIF1AX, PDAP1, RBP4, IVD, ABCC4, BMP2K, NDUFA7, DPYSL2, INTS4, THRAP3, MPRIP, APOL2, DYNC1LI1, HSD17B12, RAB18, S100A9, GCA, MGST3, ATP6V1A, SAR1B, RMDN1, NNMT, TNPO2, PRPS2, SLC25A6, ATXN10, HIGD1A, RPL23, RANBP1, SRSF7, PSMB8, BTN3A2, GSTM2, BACC1, TPP1, MAP2K2, SLC25A4, ANP32B, BET1, HBB, RABGAP1, EHD2, CAVIN3, EIF3D, PLPBP, RAB3A, TRA2B, DCTN1, HSP90AA1, RAB3GAP2, CYC1, PON1, EIF5B, NAE1, RRAS, ARMC10, PTPA, STAG1, PRDX1, CLIP2, MIA3, CFAP20, UPF1, ABHD11, CAPZA1, PUDP, LRP1, SSRP1, SEC23A, TBCD, SQOR, MTREX, HEXA, INTS1, MDH2, ABCB11, SORBS3, PARP1, EPM2AIP1, UBXN6, NDUFA12, LRRFIP1, CCT2, DCXR, POR, SEPTIN5, RNF213, ABAT, RPS27, AIMP2, DNM2, LSM12, RDH11, GLOD4, NCDN, PLXNB2, LCN2, AMT, TNS1, PDLIM5, PHPT1, PNP, CDC37, PEA15, UQCRQ, HMGCL, ALDH18A1, MAGOH, PARK7, LAMC1, MRPS28, DECR1, ADPRS, SHOC2, CYRIA, EEF1A1, FKBP11, ALDH7A1, ADD2, ATP5PF, C1QB, PLP2, U2SURP, PTPRG, C8G, TTI1, SLC4A4, UBA6, NDUFC2, HNRNPA0, MPC2, BCLAF1, CLYBL, SH3BGRL3, PTGES2, POLE, ATP1B1, GLO1, GET3, PLAA, HSBP1, EXOC6B, GPX7, PIR, RPLP0, GBP2, VPS35, COX7A1, NUCKS1, ARF1, KCMF1, PIP4K2C, RTCA, ECHDC3, PFAS, HADHA, PSMD10, ALDH6A1, BZW1, FKBP3, ST13, STX4, ARFIP1, TUBA4A, COX5A, PSMA3, GLG1, SAFB2, NUDT9, RBBP4, NUP107, CALU, TAP1, PAXBP1, ITIH2, COX4I1, TRIOBP, VCAM1, PDE12, RALA, APOE, C6, SPAG9, ACTA2, DECR2, PRPF19, STAT6, ITGA4, KIF3A, CISD2, AKR1B1, MAVS, TMEM14C, SP100, CUTA, SSR4, SLC27A6, MON2, PSMD6, HEATR3, SPTAN1, GLIPR2, FKBP7, MMP2, WARS1, VIM, ADAR, DPP3, VAPA, THUMPD1, ACOT7, MVP, C1QC, HDHD2, FBL, MDH1, CYFIP1, MTHFD1L, NT5C2, MAOA, PDLIM7, PURB, AHNAK2, ATP2A2, TXNL4A, RPL23A, CAV1, GOT1, TXN, HP, ALB, PRPSAP2, SRP14, TOMM40, RAB23, NUCB2, PALD1, PEX19, KPNA1, GALM, COTL1, RALY, SPON2, MANF, PHB1, DUSP23, SUCLG2, CST3, KDSR, MTDH, ANXA6, SF3A3, QDPR, GSR, LSM4, ME1, HNRNPU, ANXA3, PSMD8, CWC15, SNX2, RAB7A, SCAMP1, SGCD, IPO8, STRAP, DIXDC1, ISCU, MYH9, CHD4, KRT9, GPSM1, CSTB, ECI2, CDC42, DUSP3, SNX9, ACTB, NDUFAF4, ALDH16A1, C1S, NIBAN1, MICOS10, PPIA, COA3, TOMM70, ADISSP, RPS14, SEPTIN8, APOD, TRA2A, RBM25, GNAS, CNPY2, PFDN6, CDC42EP5, ADD1, RTN3, CHMP6, SRSF4, PDHA1, NME4, NQO2, NRDC, NUP210, SF3A1, PSMA2, GRB2, SERPINB9, EPS15, F2, LETM1, CFL1, PRPF40A, STOML2, XPNPEP1, RPL9, MCTS1, PDCD4, TPD52, PAWR, COA6, THY1, DCN, NDUFB10, TRIM28, HMCN1, TYMP, ADSS2, PPP4C, NDUFV2, RSU1, S100A11, SRI, ARFGEF1, RAB3D, HRAS, PTPN12, AHSG, TPM4, SKIC8, ATIC, C7, VWA5A, NUDT16, NUP133, H1-5, HNRNPH3, PRPS1, MGMT, YARS1, HDHD5, RAP1B, C1QA, CUL5, ATP5PD, FKBP14, DUT, H1-2, PYGB, FUS, PSMB9, GIPC1, SPRYD4, MTARC2, PSMC4, ITSN2, BGN, NUBP1, PDE3A, LZIC, CLIC1, VTN, FARSB, RAN, CLTA, ITPK1, CLNS1A, STX7, MYL12A, GGCT, PSMC3, UFM1, VAMP3, ITIH3, ACSL1, SFPQ, MRPL18, SH3BGRL2, GOT2, CD74, RIC8A, HLA-B, ATP5F1C, MAN2C1, RFC5, NHLRC2, CNN1, GNPDA1, UGGT1, TGFBI, TRIM23, CARS1, POSTN, ALDH1A3, ATL3, EIF3M, EXOC2, TOLLIP, CAP1, APOC3, HACD3, SLC25A24, FERMT3, ACP1, GPX1, RAP2A, RPS15A, PARP14, NDUFAF2, CCAR2, DDX19A, KHSRP, TARDBP, NDUFB7, RPS12, KLF8, RPL11, PSMF1, SRPRA, HDGF, AMBP, ABHD14B, GNAI3, MOXD1, HYOU1, CDK5RAP3, CYRIB, SLC4A1, LTA4H, SCFD1, OBSCN, POLR2B, VAMP5, RBM8A, HSPA4, VPS4B, RUVBL2, SNRPB2, PSMD5, TTC7B, CHCHD4, PDHB, SRSF2, PLEKHO2, FLACC1, PSMB7, CYP27A1, NUCB1, LGALS3, SEC31A, CDH11, KBTBD3, ANK3, RRBP1, BCAP31, DR1, SSB, GMPPB, FABP5, GORASP2, CTSS, UBA7, PDCD5, SGTA, ARL2, MSH2, NOL3, TRMT112, UBA3, RWDD1, MYL9, KDELR2, FAM107B, LMAN2L, APOO, COPS7A, RAB11B, HSPA5, HNRNPK, PIK3C3, SPCS2, NIPSNAP3A, COMMD5, DIAPH1, GOLT1B, LRCH1, FBLN1, CLGN, TPM1, EPHX1, APOL3, NDUFS1, MYH10, EIF6, ECM1, ATP5F1B, FGA, TUBAL3, NAPA, RHOA, LIMS1, NUP205, EIF3K, PAICS, PPA1, FCHO2, BDH2, EHD1, SEPTIN6, MAPRE2, COPG2, HSD11B1, ECHS1, SDHD, C11orf68, SMARCA5, NIT1, PDCD6, OFD1, AIFM1, RAI14, ATP6V1B2, HLA-DRA, MAPRE1, PTER, GLRX, IPO9, LCP1, GYPA, NONO, XRCC5, SEPHS1, USP5, ACSL4, CHERP, RECQL, AIDA, ARL6IP1, PLIN3, ARPC1A, SON, SERPINA1, NME1, ATAD1, HNRNPA3, COPE, HIBADH, GNG2, CD44, SIRAL1, NQO1, CCDC12, FCGRT, ZC3H4, EIF3I, SEC61A1, A2M, GLRX5, TGOLN2, VPS13C, SDHA, PUF60, U2AF2, MIPEP, ESYT1, ANP32A, LARS1, PCBP1, IRAG2, MATN2, HSPB1, CALM1, FLOT2, PSMD11, BCL2L1, CA2, ITPR1, DNAJC19, SNX5, ATP6V1G1, GPD1L, SLC25A22, DDOST, ADD3, PRKAR2A, FAHD1, SERPINH1, RPSA, SMIM20, RHEB, NIPSNAP2, GPRASP1, TUBB6, MAP2K6, RAB9A, TALDO1, DDB1, TLN2, UFL1, SORD, TFRC, C1QBP, NECAP2, EIF3E, COPS2, HLA-DRB1, NDUFAF3, ELOB, HDAC2, ACADM, IRAG1, DCTD, ATP5IF1, CD9, SHE, HSPD1, UNC119B, SERPINC1, HMGN1, COL15A1, CTNNA1, AP3B1, GFM1, SNRPA, TAGLN2, ROCK1, LMAN2, MAT2A, SRSF3, SNX27, VTA1, CAMK2D, PRXL2A, BLOC1S6, EIF3C, MYL6, GNE, PFKM, PSMA6, WWC2, RPS21, GFUS, PAFAH1B2, PDIA3, COL5A2, FTH1, PAK2, EMC7, IKBKB, LRSAM1, SLC35F6, VCP, PRDX3, S100A1, A1BG, DNAJB11, FAF1, PRSS3, HK1, GCN1, C8B, HEBP1, PSPC1, PDPR, SMARCC2, RASGRP3, LMNB2, LMNA, MAN2B1, CAPZA2, CRIP2, GNPDA2, RBM14, SYNGR2, PIP4P2, COX6C, DDX1, DAZAP1, PEX11B, SNX3, PCNA, SPTBN1, PKM, SOD2, UBE2D2, SURF4, LDHB, DLD, LAMP2, HNRNPUL2, MAP2K3, GSTK1, SCAMP3, GAMT, TMOD3, PABPC1, DOCK1, ANPEP, TNS2, VKORC1L1, GAPVD1, CTSL, NDUFS4, KIF5B, UQCC1, ACTL6A, MYADM, HRG, HNRNPA2B1, ALDH1L2, PYM1, DEK, KIF13B, VAC14, NDUFV3, MOB1B, BST2, ACACA, ENO2, PNN, CTTN, RAB6A, ITIH4, TECR, TXNDC17, TIAL1, MYDGF, TCP1, SRSF9, ATP1A1, CTSB, APPL1, RACK1, DBN1, ATP6V1H, FIP1L1, AFG3L2, G3BP1, CPOX, SNRNP27, SLFN5, ERO1A, CASP4, RECK, ZFX, IDH3G, PDIA6, SNRPF, CUL1, PDE1A, TF, EXOC7, RPA3, RAB43, RAP1GDS1, AP1B1, ADA, TMEM126A, PTPRC, NDUFB6, COL6A3, KRT1, ESYT2, ORM1, BANF1, UROD, NAPG, NIPSNAP3B, YWHAE, CDS2, CACNA2D1, PTPN9, UQCRC1, GRHPR, ACTC1, AKAP9, MRPL13, TRPV2, LAMB1, XPO5, EIF4B, AP3S1, CLCF1, HUWE1, STAT3, ADH4, LGALS3BP, PURA, PDIA4, STMN1, SMC3, CIMAP3, PTGS1, EFHD2, FKBP10, PSAT1, CPNE1, CRABP2, VDAC1, SERPINF1, DNM1L, KRT4, CSNK2A1, NAA50, MTAP, PCMT1, STT3A, TMEM109, PPIB, GPI, NPLOC4, YWHAB, ACTR3, HPX, EIF2B2, AGL, PYCR2, TMT1A, ABHD10, ALDOA, TMOD1, PGRMC2, DYNLRB1, HAAO, C5, TWF2, CLASP1, ELOC, BAG2, LGALS1, ALDH2, CRYZ, ATP2B4, DGKA, PITRM1, PCNP, PRRC1, CYBB, TOR1AIP1, SPON1, KRT13, GPX4, TRIR, DHX9, MSN, ITIH1, GFER, APMAP, CSE1L, IGF2R, STX8, GNB2, TTLL12, SELENBP1, ECHDC1, CTBP1, COG4, NTPCR, TUFM, SCP2, RTRAF, AASS, ACADVL, ITGB1, CSRP2, PTGR1, PFDN2, GOLGA2, MRPL48, DNPEP, ARPC5L, DBNL, DCAKD, CYGB, UQCRC2, RPS7, NNT, CBFB, ALDH1A1, HAPLN1, MOGS, CIRBP, SYNCRIP, TIGAR, SAFB, FMOD, ARHGDIB, TMBIM1, OTUB1, ATG7, ITSN1, WASF2, SCYL2, SNRPD2, COMMD2, SEC16A, DGLUCY, PLOD3, GGH, U2AF1, TFG, FARSA, TUBB2A, TRAPPC8, BATF, RNH1, CORO1B, OGN, RAB5A, MAPK1, PITPNB, ARPC1B, USO1, UBE2E1, COG7, NPTN, SERPINA7, CAPN1, ROCK2, STAT5B, CCT4, PCBD2, TMED4, LUM, CHMP4A, TSFM, ATP5F1D, CYCS, HEBP2, ARHGAP1, CNRIP1, EEF1G, LGMN, AARS2, NRP2, PLA2G4A, COL1A2, TRAPPC3, PGLS, SELENOH, ENOPH1, COMMD4, PFKP, GADD45GIP1, PPIH, HPRT1, EIF2S1, SLC25A3, KRT77, VARS1, TPD52L2, VAMP4, MACF1, ETFA, USP7, RPAP1, RPS6, SNAPIN, ABI3BP, GNAO1, TBCB, CYBRD1, GPX3, ARF4, CTSC, PYCARD, TMX4, TSC22D4, UBE2M, CCT8, PPA2, AK2, TTC1, SCYL1, TBCA, NDUFB1, HSPG2, MMS19, PDE5A, SRSF5, TNPO1, PICALM, LMAN1, YWHAG, RPS29, PFN2, CAB39L, MTR, RPS3, ARL6IP5, UBFD1, REM1, CRYAB, TAP2, ATP6V1F, FBXO6, COMMD9, SEL1L, DDX6, DCPS, PPP1R14B, COPS6, FANCC, TMED2, TIMP1, PNPO, CLIC4, RCN1, LTBP4, IPO4, EFR3A, LHPP, PSMC2, IMPA1, NAA15, UBE2I, ALDH1A2, DDAH1, EFEMP2, HNRNPR, CYB5B, ISOC1, MACROH2A1, CHMP2A, SERPING1, SNRPD3, CNPY4, NUDT4, SDHB, ARL8B, RPS10, LAMA4, SPRY1, TDRP, EHD4, ATP5PB, HSD17B8, PPP6R3, DPM1, RPL12, YWHAH, DIAPH2, CYBA, XPNPEP3, UBE2N, TRAP1, AP2B1, AHCY, HSPB6, PPP1R18, NEDD8, S100A16, NDUFA13, EPN1, FHL2, ILF2, SF3B4, RAB4A, PSMA7, CHCHD6, NEK9, NDUFA3, C6orf163, AK1, UNC45A, MRPL1, IPO7, TGM2, RPL5, WDR11, COL3A1, RPS27A, PRKD1, ISYNA1, GBP4, SEC24B, FAM120A, SACM1L, CRK, PRKAA1, IPO5, CLPP, TMEM205, GMPR2, RAC1, RMDN3, ANO1, CMBL, TUBA1C, CRYL1, SKP1, TUBB3, MIF, HIKESHI, CACYBP, PHB2, HLA-A, SLC25A1, PRKCSH, FLNA, CISD1, ME2, G3BP2, UTRN, MRPS27, PRKG1, MYO1D, MAP1LC3B, SET, COX7A2, SNRPC, IQGAP1, C1QL1, NMI, CLEC11A, TXNRD1, ARHGEF11, ACTR1A, CBR4, TGFB1I1, FXYD6, LIN7C, HAGH, KCTD12, EIF3F, METTL26, SLC25A12, CRKL, MCU, HNRNPH1, MARCKS, CPNE3, PSMB2, LBP, PPP1CA, PSMA5, NUBP2, PSME2, SLC9A2, SF1, PFKL, QPRT, RHOT2, HYPK, FTO, TSLIG3B, ABCB1, CAPZB, PSMB10, EEF2, SMU1, NDUFS7, GNG12, KDM5C, UBE2V2, CTSA, RAB12, MARCKSL1, SLC12A2, ARHGDIA, DSG2, ELAVL1, ATP6V0D1, VAT1, POLR2C, GSTO1, TXNL1, LAMB2, GUCY1A1, SEC61B, CDC42EP2, HSPH1, MTX2, COPS5, DNAJA1, HSPA4L, EEF1D, CYB5R1, NUMA1, ETHE1, COQ9, GUCY1B1, HP1BP3, DNAJC13, PRDM11, EMD, RAB5B, ERGIC1, CNN2, CERT1, S100A8, WDR5, FBLN5, GMPS, YWHAZ, ILF3, MXRA5, PDE4C, XPO1, KIT, XRCC6, SRSF1, DDX5, DAGLB, HMGA2, KPNA2, HARS1, UBA1, RRAGC, SLK, BID, SNU13, PTK7, MAGED2, FASN, KIF16B, FLNC, FKBP5, RAB14, HMGB2, MRPS25, SNAP23, PSMC6, KTN1, CD81, PTP4A3, CKAP4, PSMA4, NAP1L4, PEBP1, ARPC3, ITGB5, DSTN, CDIPT, RTN2, KDM1A, GLYR1, RAB13, MYH11, CFI, VWA8, HSD17B11, ADH1A, MRPS18B, HSPA12B, TPI1, PML, CLEC3B, CKAP5, CTPS1, ATP1A3, NIT2, ETFB, ARHGAP4, SNX4, PGRMC1, LSM6, LAGE3, VDAC3, GALK1, NDUFB5, ACO1, ACAA1, TMPO, AKR1A1, NAGK, SNRPB, FKBP1A, PTCD3, CSRP1, EEA1, SFXN3, UBL4A, CNDP2, MYLK, HSPA9, PTMS, MRPL47, ATP5F1A, DCTN2, NCSTN, TARS1, CSPG4, PSME3, VCAN, LSS, MT-ATP6, CORO1A, AARS1, GYG1, UBXN1, RTN1, AP3M1, PSMC1, FGF2, HELLS, ATP5PO, ATP6V1E1, NAXE, TAF15, NUP155, EDF1, LIMCH1, DCTN5, SRP68, RAB8A, H2AZ2, MYO1C, PGK1, H2BC13, CPSF6, C3, ANXA2, CKB, DAD1, COPS4, PRKACB, TSC22D2, SAMM50, TSNAX, COG5, NDUFV1, RPS16, CNOT11, RPS6KA1, DNPH1, NASP, HPCAL1, MIMS1, ANXA11, GCDH, GPN1, CD47, SLC25A11, DBI, CZIB, IMPDH2, WARS2, TLN1, PIGS, PSME1, TJP2, NUDCD2, GSTM3, ATP5ME, SHROOM3, CHKB, SLIRP, C1R, GOLPH3L, TIPRL, DPP10, PBDC1, FKBP4, CHID1, FNBP1, EPB41L3, TIMP2, EFTUD2, AFG2A, NME3, IDH2, EXOC4, UBE2H, AIP, ERAP1, CLTB, ITPA, TNXB, PGD, EML2, CORO1C, GRPEL1, MZT2B, AHSA1, CRMP1, KANK2, HAX1, CAST, SEPTIN9, LY6H, GNA11, RAP2C, TUBB, SLC16A3, PLCXD3, GLUD1, COMMD7, YBX1, NACA, ACIN1, GBF1, GDI1, UBAP2L, MRC2, RAB10, CRYBG3, EIF2B1, NUTF2, ERLIN2, PPP2R2A, EIF3G, MRPS34, MOCS2, PCYOX1, PSMD7, HEXB, PSMD1, PSMD14, KRT10, CANX, CASP1, UACA, LYPLA1, IDH1, CDK4, SOD3, ATP5MF, PPIE, PIK3CG, RAD50, GC, C6orf120, VCL, GLS, UBR2, PRDX5, LMNB1, RPL3, RPL7, CCT7, BPNT1, GMFB, PLG, ASPN, IDH3A, NID1, AKAP1, CLU, RFK, CHMP5, YWHAQ, NT5DC1, MEIS1, NARS1, SERPINB6, GATD3, DEF6, SEC24C, SEC11A, PPP1R7, EMC2, NCALD, TBC1D9B, SFXN1, NRBP1, TAGLN, CYB5R3, SNRNP200, PDXK, NDUFB8, BAG6, OGDH, RDH13, IARS2, PDE2A, RAB11A, NUP160, ISOC2, UFC1, GSN, PARP10, RTCB, USP4, PSMD13, CPN2, OXCT1, RPN1, EEF1A2, NDUFA5, SAE1, ANXA5, RAD23B, SOD1, PROM1, STX12, PPM1F, DOCK9, RPL27A, VASP, SH3GL1, LPP, RPL36, KPNA4, ECI1, FHIT, HNRNPUL1, EIF5, AIFM2, PMPCA, ILK, SRPRB, PRAF2, GNA13, ARHGAP45, HSPA12A, SYNPO2, LAP3, GOLGA3, C4BPA, SYNJ2BP, GPS1, TIMMDC1, MSRA, ATP2A3, AIF1, RHOG, PPP1R13L, PSMD2, CP, NAA10, MAP4, MICOS13, NUDT5, NAP1L1, LRPAP1, PRKDC, AFM, HSD17B4, APOA1, COPS8, ABHD12, COPB2, PDLIM1, KPNB1, KRT14, RPL21, SMCHD1, ARL2BP, SCRIB, ANK2, FKBP15, TKFC, PSPH, LDHA, CCT3, COXFA4, ARHGEF7, NDUFA6, DLST, CAPNS1, STX17, NCK2, XPO7, COL18A1, AMPD3, PLCXD2, TKT, SRP54, EEF1B2, EMC8, TTR, SLC25A13, MGLL, UQCR10, RPS3A, CLIC2, FHL1, UBR4, PREP, CD276, NDUFA10, CDKN2A, MSI2, PGM5, SEPTIN11, NXF1, PRKAR1A, TUBB4B, MRPL43, HNRNPA1, WBP2, DDX3X, RPS2, CNOT12, NIBAN2, NANS, HNRNPL, SNRPD1, CBR1, SSR1, PEF1, ADI1, ATP5MG, BROX, CLPTM1, H2BC5, H2BC3, AP2A2, DCTN3, CIAPIN1, GSTP1, RPL8, SART3, VAV2, DNAJA2, AMPD2, COL6A2, GFPT1, RAB31, AFAP1L2, OLFML3, SYPL1, SRRM2, MT-CO2, TMEM263, NES, FGG, CADPS, GIT1, SRRT, POLR2E, MATR3, UBE2K, TAGLN3, CCT5, EFEMP1, ADSL, CFAP210, PRPF8, ANXA1, KHDRBS1, VBP1, DOCK6, NID2, GTF2I, HIGD2A, VPS18, MAP2K1, HDHD3, MTPN, PPME1, MBD3, RBM3, EPHA4, NUP85, SORT1, PRKACA, MCAM, RTN4, KDM3B, BCAT2, ASF1A, RAB24, HSD17B10, SERPIND1, GART, DOCK8, DHRS7, EPB41L2, CARHSP1, THBS1, RPS20, RBP1, MICU1, NUDCD3, PPIL1, FIS1, CD14, WASHC5, RAB3GAP1, YKT6, SZRD1, PARP4, COL12A1, SKIC2, GBP1, DYNC1LI2, GBE1, CAP2, PPP2R1A, DPY30, DDX46, RAP2B, HBD, TST, TAX1BP3, WNK2, AGT, TPM3, CHMP7, ITM2C, IPO11, SUCLA2, HTRA2, PROS1, PTPN11, EIF3J, SNX1, PAXX, SEPTIN7, SCCPDH, AKAP8, SLIT1, TACO1, CBR3, RNPS1, NT5E, FABP4, TPR, PBXIP1, RPS8, GSTM1, IMMT, TUBG1, BTN3A3, RPS5, VPS16, TOM1L2, SUMO2, EMILIN1, CD99, AIMP1, PSMB6, ANP32E, MAPK3, IARS1, ARL3, SMARCC1, DAP3, MSR1, USP14, EIF3A, PDZD11, MAP1S, PSMB4, SIAE, CAT, PRDX2, CAMK1, HMOX2, PFN1, TOR1A, NSF, MPI, VPS29, CEND1, SIRT3, AFDN, FLNB, PSMB1, DLG1, HSP90AB1, RUVBL1, RPS9, RPS11, COMT, NDUFB4, ALDH1B1, PDCD6IP, PARVA, B2M, APOA4, SNX18, CSDE1, SPCS3, ERP44, CADM1, PAIP1, DIABLO, SGCE, NIPSNAP1, PLOD2, DHTKD1, MECP2, CHCHD3, EEF1E1, CAB39, HINT1, SPTB, THBS3, MESD, HNRNPAB, NIF3L1, DNAJB2, CMPK1, ARMC1, APEH, NUDT3, RIDA, FBN1, APCS, KGD4, PXDN, PHGDH, TIMM50, VPS26A, NPEPPS, APOA2, TMED7, SNAP29, LGALSL, DYNC1I2, DDAH2, DENR, DPT, ADK, LYPLA2, ARPC4, BABAM2, PAAF1, KRT8, DTD1, CTSD, SERPINB1, PDE1B, DLAT, RPS18, API5, RANBP2, TOMM22, HDLBP, MRPS26, OCIAD1, FAM162A, SUCLG1, GLRX3, PPP2CA, COX17, MMUT, NEFM, APEX1, RAB2A, FGL2, ENG, HINT2, HINT3, GGA3, BAG3, PRDX6, AHCYL2, EIF4E, FKBP2, CAPN2, TMEM87A, TOP2B, SAMHD1, COL6A1, MMAB, PSMB3, CTNNB1, ENPEP, SERBP1, UBE2L3, MRPL11, GPC6, FCER1G, ARMC9, CPQ, ARPC2, SNX6, SLC25A5, TM9SF3, NDUFS6, STAB1, ACAT1, SEPTIN10, NUDC, APOB, CAND1, TPP2, CPSF2, CFL2, THOP1, TMED10, P3H1, SLC2A1, VPS25, GIMAP1, NDUFA2, OPA1, IDH3B, SUB1, BCAP29, ADH5, NDUFB11, DYNLL1, PSMA1, PRPSAP1, BASP1, CTSZ, PAIP2, CAPG, MTCH1, PARP9, CNOT7, LSM2, MYOF, HMGB1, PCYT1A, STAG2, MCFD2, PEX14, PPT1, PLCB1, RPL15, PRDX4, RAB21, BLVRA, UQCR11

Column: cas0106-0115-sd2.xlsx-Table_S8-Unnamed_2
Caption: tissue sections from 156 other GIST cases were examined immunohistochemically for independent validation (Suppl. **Table S1**)
Genes (132): PPA1, TPBG, CLEC11A, MAP1B, GUCY1A1, PIK3CG, SMYD4, SF3A3, AHCYL2, DNPH1, TDRP, ABCC4, PDLIM3, FUBP1, DOCK9, AMPD2, EPS15, EHD4, CLIC2, LPCAT2, AGFG2, VCAM1, AHNAK2, COL6A2, MAP2K3, PLOD2, GUCY1B1, MMP2, CISD1, NHERF1, AK1, TMOD1, WASF1, HSPA12B, PDHA1, RAB34, MATN2, CADM1, COL4A6, ADD2, LTBP4, JMJD7, PROM1, NKIRAS1, TPM2, RPL22, SYNPO2, SEPTIN6, CSRP2, ABCB1, ANK3, ISLR, ALDH1A2, SGCE, VIM, DCXR, NFIA, RBBP4, SEL1L, AGRN, DPT, FHL2, DGLUCY, DSG2, MXRA5, ANKS1A, MACF1, ACTA2, PIK3AP1, ISYNA1, TRPV2, OBSCN, DAGLB, INSR, GLS, CEND1, TNS2, MOXD1, GOT1, CAVIN3, MSI2, BMP2K, WASF2, GPC6, CDC42EP5, TAGLN3, PML, EMILIN1, CDC42BPB, EPHA4, CRABP2, RTCA, COL18A1, NASP, THBS1, CSPG4, MGLL, MYH13, CYBRD1, AHNAK, BLOC1S6, RAB6B, CYRIA, LAMA2, FNBP1, POSTN, PSMA6, NDUFAF4, ITPK1, BASP1, CFH, EPB41L2, ATP1A3, RFK, S100A13, ACO2, COL3A1, PGM5, CD34, CYCS, ABI3BP, SLFN5, PLA2G4A, FGF2, PLS3, ALDH1A1, LRRFIP1, SDC2, AKAP1, OGDHL, ENPEP, WNK2
